Gene lists read by software from the paper's tables and supplementary files (Rummagene). Names were converted to human gene symbols, whatever the organism studied; row order is not kept.

Genes (9): ALDH2, ANGPTL4, APOA2, GCG, GIPR, INSR, LDLRAP1, LPA, SORT1
Column: bbaf707.nxml-Table_1-Gene

Genes (132): ABCB9, ABCC8, ABO, ADCY5, ADRA2A, AGPAT2, AGTR2, AKT2, ANGPTL4, ANK1, ANKH, AP3S2, APOE, APPL1, ASCC2, BCAR1, BCL11A, BLK, BSCL2, C2CD4B, CALCOCO2, CAMK1D, CARD9, CAV1, CAVIN1, CCND2, CDK2AP1, CDKN1B, CEL, CISD2, CTNNAL1, DGKB, DNLZ, EIF2AK3, ERAP2, FADS1, FOXA2, FOXP3, G6PC2, G6PD, GATA4, GATA6, GCG, GCK, GCKR, GIPR, GLIS3, GLP1R, GPSM1, GRB10, HMG20A, HNF1A, HNF1B, HNF4A, IER3IP1, IGF1, IGF2, IGF2BP2, IL17REL, INS, INSR, IRS1, IRS2, IRX3, IRX5, ITGB6, JAZF1, KCNJ11, KCNK17, KLF11, KLF14, KLHL42, LMNA, LPL, MACF1, MADD, MC4R, MINDY1, MNX1, MRPS30, MTNR1B, NAT2, NEUROD1, NEUROG3, NKX2-2, NKX6-3, PAM, PATJ, PAX4, PAX6, PCBD1, PCSK1, PDE8B, PDX1, PLCB3, PLIN1, PNPLA3, POC5, POLD1, PPARG, PPP1R15B, PRC1, PTF1A, QSER1, RFX6, RREB1, SCD5, SGSM2, SIX2, SIX3, SLC16A11, SLC19A2, SLC2A2, SLC30A8, SLC5A1, SNAPC4, SPRY2, ST6GAL1, STARD10, TBC1D4, TCF7L2, TM6SF2, TP53INP1, TRMT10A, UBE2E2, VPS13C, WARS1, WFS1, WSCD2, ZFP57, ZMIZ1, ZNF771
Column: supplementary_data_bbaf707.xlsx-Table_S3-Supplementary_Table_3_Known_genes_of_T2D; supplementary_data_bbaf707.xlsx-Table_S3-Unnamed_2

Genes (16): ANK1, AP3S2, ELP1, FTO, GPSM1, KCNK16, MPHOSPH9, MTMR3, PIM3, RBMS1, SLC9B1, SRR, TMEM258, TTLL6, YWHAH, ZBED3
Column: supplementary_data_bbaf707.xlsx-Table_S3-Unnamed_3

Genes (59): ABCA1, ABCB11, ABCG5, ABCG8, ADH1B, ALDH2, ANGPTL3, ANGPTL4, APOA1, APOA2, APOA4, APOB, APOC1, APOC2, APOC3, APOE, APOH, CD36, CETP, CYP27A1, CYP7A1, FADS1, FADS2, FADS3, IRF2BP2, KPNB1, LCAT, LDLR, LDLRAP1, LIPA, LIPC, LIPG, LPA, LPIN3, LPL, LRP1, LRP2, LRPAP1, MYLIP, NCEH1, NPC1, NPC2, OSBPL5, PCSK9, PLTP, PPARG, SCARB1, SOAT1, SOAT2, SORT1, STAR, STARD3, TNKS, TSPO, VAPA, VAPB, VDAC1, VDAC2, VDAC3
Column: supplementary_data_bbaf707.xlsx-Table_S4-Supplementary_Table_4_Known_genes_of_LDL-C; supplementary_data_bbaf707.xlsx-Table_S4-Unnamed_1

Genes (470): AAK1, AASS, ABCA2, ABCB9, ABHD16A, ACADS, ACP1, ACSBG1, ACTL6B, ACTR1A, ADAM23, ADCY9, ADH5, ADK, AGAP2, AGPAT1, AGT, AK2, AK5, ALDH2, ALDOA, AMT, ANAPC7, ANK2, ANKRD29, ANXA7, APLP2, APOB, ARFGAP2, ARHGAP1, ARHGAP44, ARHGEF2, ARHGEF7, ARL3, ARPC3, ARPP21, ASAP1, ASPHD1, ATG13, ATP2A2, ATP6V1G2, ATP9A, ATXN2, B4GAT1, BAG5, BCAM, BCKDK, BPNT1, BRAF, BSN, BTN2A1, BTN3A3, C2CD4C, C2CD5, C4A, CA8, CACNA2D2, CAD, CADM2, CAMK2A, CAMKV, CAMSAP1, CAP1, CCDC51, CCDC88A, CCDC92, CCM2, CCS, CDC37, CDC42BPB, CDH11, CDIPT, CELF4, CFAP20, CFL2, CHGA, CHML, CHMP1A, CHMP7, CISD2, CLCN3, CLIC1, CLPTM1, CLSTN1, CMC1, CNN3, CNNM2, CNTFR, COA3, COMT, COQ5, COX5A, COXFA4, CPNE3, CPNE5, CPSF1, CRK, CRTAC1, CRYZL1, CSNK2A2, CSTF3, CTIF, CTTNBP2, CUTA, DAG1, DAP3, DDAH2, DDOST, DDR1, DDX39B, DENND1A, DHRS11, DHRS7B, DLST, DNAJB11, DNAJB2, DNAJB6, DNAJC3, DOC2A, DOCK10, DOCK3, DOCK9, DPP3, DPYSL3, DPYSL5, DYNC1H1, ECHDC1, EFHD2, EFR3B, EIF2A, EIF2B1, EIF2B3, EIF2B4, EIF2S2, EIF3G, EIF3H, EIF4A1, EIF4E, EIF4G3, EIF5A, EML2, EML6, ENAH, EPB41L3, ERAP1, ERC1, ESYT1, ETF1, ETFA, EXOC1, FAIM2, FAM114A2, FAM169A, FARP1, FBLN1, FBXO2, FBXO44, FDFT1, FHIT, FIBP, FKBP1A, FKBP2, FKBP5, FLII, FLOT1, FNTA, FTO, FUBP1, FUBP3, FUS, FXN, GABBR1, GDE1, GLS, GLS2, GLTP, GNAI2, GNAO1, GNL1, GOLGA5, GPAA1, GPS1, GPX1, GRM3, GRM7, HAPLN4, HAX1, HCN1, HDAC11, HEATR5B, HERC1, HGS, HNRNPAB, HNRNPK, HOPX, HS1BP3, HSD17B12, HTR1A, HTT, HYI, IARS2, ICAM1, IGSF21, IMPDH2, INPP4A, IPO9, IRS2, ISCA2, ITCH, ITGA7, ITPKA, ITPR1, ITSN2, KATNB1, KCMF1, KCNC1, KCNMA1, KIF2A, KIF3B, KPNB1, KRAS, LANCL1, LIPE, LLGL1, LMNA, LMNB2, LRFN5, LRP4, LRRC40, LSM8, LUC7L, LY6H, LYPLA1, LYRM4, LYST, MADD, MAGI1, MAPK10, MAPK3, MARCKS, MCU, MDH1, MIEN1, MIMS1, MOG, MON2, MPI, MRPL12, MRPL21, MRPL44, MTCH2, MTCL1, MTMR12, MVP, MYL6B, MYO1E, NAA15, NAPA, NASP, NAV1, NCAM1, NCK1, NCOA5, NDUFA6, NDUFA9, NDUFAF3, NDUFAF4, NDUFB10, NDUFS3, NEGR1, NISCH, NRAS, NRBP1, NRBP2, NRXN1, NRXN2, NSF, NUBP2, NUMBL, NUP160, NUP214, NUP85, OLFM1, OPCML, OS9, OXLD1, P2RX7, P4HB, PABPC4, PACS1, PACSIN1, PACSIN3, PAG1, PAM, PANK4, PC, PCLO, PCYT1A, PCYT2, PDCL3, PEBP1, PFN2, PGBD5, PHPT1, PI4KA, PIGS, PIK3C3, PIP5K1C, PITPNM3, PKP4, PLCB3, PLCL1, PLXNB1, PMM1, POLR2A, PPM1B, PPP3CB, PRKCB, PRKRA, PRNP, PRRT2, PRUNE2, PSIP1, PSMA4, PSMA5, PSMB4, PSMC3, PSMD12, PSMD13, PSMD9, PTPMT1, PTPRJ, PUF60, PVR, PYGB, QPRT, RAB12, RAB1B, RAB22A, RAB27B, RAB3B, RAB4B, RABEP2, RABGAP1, RALY, RAP2A, RAP2B, RASA1, RBKS, RBM25, RCAN1, RDH14, REEP6, RELA, RFTN2, RGS6, RHOA, RILPL1, RNMT, RPL10A, RPL13, RPL23A, RPL27A, RPL31, RPL8, RPS10, RPS11, RPS15, RPS21, RPS8, RTCA, S100A11, S1PR1, SCARB2, SCG2, SCN1B, SCRIB, SCYL2, SEC61A2, SEPHS1, SERPINA1, SERPINC1, SET, SETD7, SEZ6L, SEZ6L2, SF1, SF3A2, SF3B3, SGSM1, SH2D5, SLC16A1, SLC1A2, SLC25A12, SLC25A20, SLC27A4, SLC30A3, SLC30A9, SMOC1, SNAP25, SNRPA, SNRPC, SPCS3, SPTAN1, SPTBN4, SRPK2, SRR, SRSF1, SRSF3, SST, ST13, STARD10, STIP1, STRBP, STX1A, STX1B, STX4, STXBP1, SUGT1, SUOX, SYNPO, SYNPR, SYT12, TAP2, TBC1D10B, TCF25, TCP1, TIMM13, TKT, TM9SF2, TMED4, TMOD2, TNIK, TOM1L2, TOMM20, TOMM40L, TOP2B, TPD52, TPM3, TRIM32, TRIM47, TRIM9, TSLIG3A, TWF2, TXN2, UBAP2L, UBE3C, UBXN7, ULK3, UNC13A, UQCRC2, USP15, USP19, USP47, VAC14, VAT1, VPS11, VPS29, VPS9D1, WASF1, WBP2, WDFY1, WDR26, WWP2, YIPF5, YLPM1, YTHDF3, YWHAG, ZFYVE21, ZRANB2
Column: supplementary_data_bbaf707.xlsx-Table_S6-Supplementary_Table_6_The_brain-related_significant_protein_trait_associations_identified_by_MABM_and_Lasso; supplementary_data_bbaf707.xlsx-Table_S6-Unnamed_1

Paper: PMC12777707
